Paper: PMC11003142
Gene lists read by software from the paper's tables and supplementary files (Rummagene). Names were converted to human gene symbols, whatever the organism studied; row order is not kept.

Column: 13567_2024_1298_MOESM8_ESM.pdf-0-Gene
Genes (11): ITGA9, ITGA11, ITGA10, ITGA3, ITGA1, ITGA4, ITGA8, ITGA7, ITGAV, ITGA2B, ITGA5
